Paper: PMC12516982
Gene lists read by software from the paper's tables and supplementary files (Rummagene). Names were converted to human gene symbols, whatever the organism studied; row order is not kept.

Column: jitc-13-10-s001.pdf-1-Unnamed_0
Genes (22): B3GAT1, CCR7, CD19, CD4, CD8A, CTLA4, CXCR5, ENTPD1, EOMES, FAS, ICOS, IL10, IL17A, IL2, IL4, IL7R, IRF4, KLRG1, NCAM1, PTPRC, TIGIT, TOX
